Paper: PMC8566600
Gene lists read by software from the paper's tables and supplementary files (Rummagene). Names were converted to human gene symbols, whatever the organism studied; row order is not kept.

Column: 41598_2021_983_MOESM2_ESM.xlsx-UPvsDown_in_ELV-OB-Proteins_differentially_concentrated_in_OB-ELV_vs_WT-ELV_released_from_quadriceps
Caption: This analysis allowed to map 798 proteins identified with at least two peptides (Table **S2**)  Supplementary Information 2
Genes (28): ACADL, PRG4, GSTZ1, ILK, SERPINF1, CSRP3, NRAP, NAA15, ACE, HHATL, TRIP10, TYRP1, STRN3, C6orf58, RPN2, ARL1, STAT3, COMT, DPEP1, CPT2, UBE4A, AP2M1, SND1, RAB2A, FHL3, CAV1, MYO1C, AOC3
